Paper: PMC13655267
Source: Rummagene, which extracts columns of genes from supplementary tables. Genes are given as human symbols even where the study used another organism, and not in the table's order.

Column: ADVS-9999-e77955-s001.xlsx-Sheet1-Supplementary_Table_3_HER2-interacting_proteins_detected_in_NCIN87_cells_using_LC-MS_MS
Genes (2433): A2M AAAS AADAT AAGAB AARS1 AARSD1 ABCB1 ABCD3 ABCE1 ABCF1 ABCF2 ABCF3 ABHD10 ABHD14B ABHD17B ABITRAM ABLIM1 ABR ACAA1 ACAD11 ACAD9 ACADM ACADSB ACADVL ACAT1 ACLY ACO1 ACO2 ACOT7 ACOT8 ACOT9 ACSF3 ACSL3 ACSL4 ACSL5 ACTA1 ACTB ACTBL2 ACTG1 ACTG2 ACTL6A ACTN1 ACTN3 ACTN4 ACTR1A ACTR2 ACTR3 ACTR3B ACY1 ADAR ADCY6 ADD1 ADD3 ADGRE5 ADISSP ADSL ADSS2 AFF1 AFG2A AFG3L2 AGAP3 AGBL3 AGK AGO1 AGO2 AGO3 AGO4 AGPAT2 AGPAT5 AGPS AHCY AHCYL2 AHNAK AHSA1 AIFM1 AIFM2 AIMP1 AIMP2 AIP AK1 AKAP1 AKAP12 AKR1A1 AKR1B1 AKR7L ALB ALDH18A1 ALDH1A1 ALDH1A3 ALDH1B1 ALDH2 ALDH3A1 ALDH3A2 ALDH3B1 ALDH4A1 ALDH7A1 ALDH9A1 ALDOA ALDOC ALG1 ALG2 ALKBH5 ALMS1 ALYREF AMOT AMOTL1 ANKLE2 ANKRD13A ANKRD22 ANKRD28 ANKRD50 ANKS3 ANP32A ANP32E ANXA1 ANXA11 ANXA2 ANXA3 ANXA5 ANXA6 ANXA7 AP1B1 AP1M1 AP1M2 AP2A1 AP2A2 AP2B1 AP2M1 AP2S1 AP3B1 AP3M1 AP3M2 AP3S1 APEH APEX1 API5 APMAP APOA1 APOE APRT AQR ARCN1 ARF1 ARF4 ARF5 ARF6 ARFGAP2 ARFGAP3 ARFIP1 ARFIP2 ARG1 ARHGAP17 ARHGAP18 ARHGAP29 ARHGDIA ARHGDIB ARHGEF1 ARHGEF11 ARHGEF18 ARHGEF40 ARID1A ARL2 ARL3 ARL6IP5 ARL8B ARMC10 ARMC8 ARPC1A ARPC1B ARPC2 ARPC3 ARPC4 ARPC5 ARPC5L ASAH1 ASAP1 ASAP2 ASB3 ASF1B ASNS ASPH ASPM ASS1 ATAD1 ATAD3A ATAD3B ATAD3C ATG14 ATG3 ATG9A ATIC ATP13A1 ATP1A1 ATP1A3 ATP1A4 ATP1B1 ATP1B3 ATP2A2 ATP2B1 ATP2B4 ATP5F1A ATP5F1B ATP5F1C ATP5ME ATP5MF ATP5MG ATP5PB ATP5PO ATP6AP2 ATP6V0A1 ATP6V0A2 ATP6V0D1 ATP6V1A ATP6V1B2 ATXN2 ATXN2L AVL9 B3GAT3 BACC1 BAG2 BAG6 BAIAP2 BANF1 BARD1 BAX BAZ1B BCAS3 BCLAF1 BICD2 BKGD BLM BLMH BLVRA BLVRB BMS1 BOLA2 BOP1 BPI BPIFA1 BPIFB1 BPIFB2 BRAT1 BRCC3 BRD4 BRMS1 BRPF1 BSG BUB3 BUD23 BYSL BZW1 BZW2 C11orf98 C19orf44 C1QBP C3 CA2 CACNA2D2 CACYBP CAD CALD1 CALM1 CALR CAMK2D CAMK2G CAMKMT CAND1 CANX CAP1 CAPN1 CAPRIN1 CAPZA1 CAPZA2 CAPZB CARD9 CARM1 CARNMT1 CARS1 CAT CAV1 CAVIN1 CAVIN3 CBR1 CBX3 CC2D1B CCAR2 CCDC124 CCDC137 CCDC47 CCNB1 CCNB2 CCNC CCT2 CCT3 CCT4 CCT5 CCT6A CCT6B CCT7 CCT8 CD151 CD2BP2 CD3D CD44 CD46 CD47 CD81 CD9 CDC123 CDC27 CDC42 CDC5L CDC73 CDCP1 CDH3 CDK1 CDK11A CDK11B CDK12 CDK3 CDK4 CDK5 CEBPZ CELF1 CEMIP2 CENPF CENPM CENPVL3 CEP131 CEP135 CEP152 CEPT1 CERS6 CFL1 CFL2 CHAF1B CHCHD3 CHD1L CHD4 CHD5 CHMP6 CHORDC1 CHPF CHRAC1 CHTF18 CHTOP CHUK CHURC1 CIP2A CIRBP CISD2 CKAP4 CKAP5 CKB CKMT1A CLASP1 CLDN3 CLIC1 CLIP1 CLNS1A CLP1 CLPTM1 CLPTM1L CLPX CLTA CLTC CLU CLUH CMAS CMTM6 CNBP CNDP2 CNOT1 CNOT10 CNOT9 CNP COG1 COG2 COG4 COG5 COG6 COIL COL18A1 COL1A1 COL1A2 COL4A1 COL4A2 COL6A1 COLGALT1 COMT COPA COPB1 COPB2 COPG1 COPS4 COPS6 CORO1B CORO1C COX15 COX20 COX4I1 COX6C COXFA4 CPE CPNE1 CPNE3 CPNE5 CPNE7 CPOX CPS1 CPSF1 CPSF2 CPSF7 CPT1A CPVL CRABP2 CREB1 CRKL CROCC CS CSDE1 CSE1L CSK CSNK1A1 CSNK1A1L CSNK1D CSNK2A2 CSNK2A3 CSNK2B CSRP1 CSRP2 CST1 CSTA CSTB CSTF3 CTBP1 CTBP2 CTNNA1 CTNNA2 CTNNB1 CTNNBL1 CTNND1 CTPS1 CTSB CTSC CTSD CTSG CTTN CTU1 CUEDC1 CUL1 CUL2 CUL3 CUL4B CWF19L1 CYB5B CYB5R3 CYC1 CYCS CYFIP1 CYFIP2 CYP51A1 CYRIB DAD1 DAP3 DARS1 DARS2 DAZAP1 DBN1 DBR1 DBT DCAF7 DCD DCPH1 DCTN1 DCTN4 DCUN1D5 DCXR DDB1 DDB2 DDOST DDX1 DDX10 DDX17 DDX18 DDX19A DDX19B DDX20 DDX21 DDX23 DDX24 DDX27 DDX39A DDX39B DDX3X DDX4 DDX41 DDX42 DDX46 DDX47 DDX49 DDX5 DDX50 DDX54 DDX6 DECR1 DEK DENND4A DERL1 DHCR24 DHCR7 DHFR DHODH DHRS1 DHTKD1 DHX15 DHX29 DHX30 DHX32 DHX36 DHX37 DHX40 DHX8 DHX9 DIAPH2 DIMT1 DIP2A DIS3 DIS3L DIS3L2 DKC1 DLAT DLD DLST DMD DNAAF2 DNAAF5 DNAJA2 DNAJA3 DNAJA4 DNAJB11 DNAJB4 DNAJC10 DNAJC13 DNAJC19 DNAJC7 DNM1 DNM1L DNM2 DNMT1 DNTTIP1 DOCK7 DPH2 DPM1 DPY19L1 DPYSL2 DPYSL4 DPYSL5 DR1 DRAP1 DRG1 DSC1 DSG1 DSP DST DSTN DTD1 DTYMK DUT DYNC1H1 DYNC1I2 DYNC1LI1 DYNC1LI2 DYNC2H1 DYNLL1 EARS2 EBNA1BP2 EBP ECH1 ECI1 ECM1 ECPAS ECSIT EDC4 EED EEF1A1 EEF1A2 EEF1B2 EEF1D EEF1E1 EEF1G EEF2 EEFSEC EFHD1 EFHD2 EFL1 EFTUD2 EHD1 EHD2 EHD3 EHD4 EI24 EIF2A EIF2AK2 EIF2AK4 EIF2B4 EIF2B5 EIF2D EIF2S1 EIF2S2 EIF2S3 EIF2S3B EIF3A EIF3B EIF3C EIF3CL EIF3D EIF3E EIF3F EIF3G EIF3K EIF3L EIF3M EIF4A1 EIF4A3 EIF4E EIF4G1 EIF4G2 EIF4H EIF5B EIF6 ELAC2 ELANE ELAVL1 ELOVL5 ELP1 ELP4 EMC1 EMC2 EMC6 EMD EMG1 EML4 ENAH ENDOD1 ENO1 ENO2 ENO3 ENOPH1 ENOX1 ENOX2 ENPP4 EPB41L1 EPHA1 EPHA2 EPHX1 EPPK1 EPRS1 EPS15L1 ERAL1 ERC1 ERCC2 ERCC3 ERCC6 ERG28 ERGIC1 ERI1 ERI3 ERLIN1 ERMP1 ERP29 ERP44 ESD ESF1 ESRP1 ESRP2 ESYT1 ESYT2 ETF1 ETFA ETFB EWSR1 EXOC7 EXOSC10 EXOSC2 EXOSC3 EXOSC5 EXOSC6 EXOSC9 EZR F11R FABP5 FAF2 FAHD1 FAHD2B FAM114A1 FAM171A2 FAM3C FAM89B FAM91A1 FANCI FANCM FAR1 FARSA FARSB FASN FASTKD2 FASTKD5 FAU FBL FBLL1 FBXO2 FBXO46 FBXW11 FDFT1 FDPS FDXR FEN1 FER FERMT2 FGB FGD4 FGFR2 FGG FH FHIP2A FHL3 FIP1L1 FKBP15 FKBP2 FKBP4 FKBP5 FLG2 FLII FLNA FLNB FLNC FLOT1 FLOT2 FLVCR1 FN1 FN3KRP FOCAD FRG1 FRY FSCN1 FTSJ3 FUBP1 FUBP3 FUS FXR1 G3BP1 G3BP2 G6PD GAA GALK1 GALNT1 GANAB GAPDH GAPVD1 GAR1 GARS1 GART GATD1 GBA1 GCA GCLM GCN1 GDI1 GDI2 GEMIN4 GEMIN5 GET3 GET4 GFM1 GFPT1 GGCT GGH GIT2 GLB1 GLG1 GLIPR2 GLOD4 GLRX GLUL GMDS GMFB GMPPA GMPPB GMPS GNA11 GNA12 GNAI1 GNAI2 GNAI3 GNAS GNB1 GNB3 GNE GNG12 GNL3 GNPAT GNPDA2 GOLGA2 GOLM2 GOLT1B GON4L GOPC GORASP2 GOSR1 GOT1 GOT2 GPAT3 GPAT4 GPD2 GPHRA GPI GPR108 GPRC5A GPX8 GRB2 GRN GRPEL1 GRSF1 GRWD1 GSDMD GSDME GSE1 GSN GSPT2 GSR GSS GSTO1 GSTP1 GTF2H4 GTF2I GTF3C3 GTPBP1 GTPBP10 GTPBP4 GYS1 GYS2 H1-10 H1-2 H1-4 H1-5 H1-6 H2AC20 H2AC21 H2AC25 H2AX H2AZ1 H2BC11 H2BC17 H2BC21 H2BC5 H3C15 H4C1 HACD3 HADHA HADHB HARS1 HAUS5 HAUS6 HBA1 HBD HBE1 HCFC1 HDAC1 HDAC2 HDGFL2 HDHD5 HDLBP HEATR1 HEATR3 HELLS HEXB HID1 HK1 HK2 HLA-A HLA-C HLA-G HM13 HMGA1 HMGB1 HMGB2 HMGB3 HMGCL HMGCR HMGN5 HNRNPA0 HNRNPA1 HNRNPA2B1 HNRNPA3 HNRNPAB HNRNPC HNRNPD HNRNPDL HNRNPF HNRNPH1 HNRNPH2 HNRNPH3 HNRNPK HNRNPL HNRNPLL HNRNPM HNRNPR HNRNPU HNRNPUL1 HNRNPUL2 HP1BP3 HPRT1 HPS3 HS2ST1 HSD17B10 HSD17B11 HSD17B12 HSD17B4 HSD17B7 HSDL1 HSDL2 HSP90AA1 HSP90AB1 HSP90B1 HSPA14 HSPA1A HSPA1L HSPA4 HSPA4L HSPA5 HSPA6 HSPA8 HSPA9 HSPB1 HSPBP1 HSPD1 HSPE1 HSPH1 HTATIP2 HTT HUWE1 HYOU1 IARS1 IARS2 ICMT IDE IDH1 IDH2 IDH3A IDH3B IDI1 IFITM2 IFRD2 IGF2BP1 IGF2BP2 IGF2BP3 IGHMBP2 IGLL5 IK IKBIP ILF2 ILF3 ILK ILKAP IMMT IMP3 IMP4 IMPA1 IMPA2 IMPDH2 INPPL1 INTS1 INTS11 INTS14 INTS4 IPO4 IPO5 IPO7 IPO8 IPO9 IQGAP1 IQGAP3 IRAK2 IRF2BP1 IRF2BPL IRS4 ISOC1 ISYNA1 ITCH ITGA2 ITGA3 ITGA6 ITGAM ITGAV ITGB1 ITGB2 ITGB4 ITGB6 ITIH1 ITIH2 ITIH3 ITIH4 ITM2C ITPK1 ITPR1 ITPR2 ITPR3 ITPRID2 JAGN1 JAK1 JCHAIN JMJD4 JUP KARS1 KAT2A KATNAL2 KDELR1 KDELR2 KDM1A KDM4A KEAP1 KHDRBS1 KHSRP KIAA0586 KIAA2013 KIF15 KIF21B KIF22 KIF23 KIF2A KIF2C KIF5A KIF5B KIFC1 KLC1 KLHL22 KLHL6 KMT5B KNSTRN KNTC1 KPNA1 KPNA2 KPNA3 KPNA5 KPNA6 KPNA7 KPNB1 KRAS KRR1 KRT1 KRT14 KRT16 KRT18 KRT19 KRT2 KRT23 KRT4 KRT5 KRT6A KRT6B KRT6C KRT7 KRT72 KRT75 KRT76 KRT77 KRT78 KRT8 KRT80 KRT81 KRT82 KRT9 KRTCAP2 LACTB2 LAD1 LAMC1 LAMP1 LAMP2 LARP1 LARP4B LARP7 LARS1 LAS1L LASP1 LBR LCLAT1 LCP1 LDAH LDHA LDHB LEMD2 LEMD3 LETM1 LGALS1 LGALS3BP LGALS7 LGALS8 LIG1 LIG3 LIMA1 LLGL2 LLPH LMF2 LMNA LMNB1 LMNB2 LONP1 LPCAT1 LPCAT3 LPGAT1 LRCH1 LRCH3 LRPPRC LRRC40 LRRC47 LRRC58 LRRC59 LRRC8A LRRFIP2 LRRK1 LRSAM1 LSG1 LSM12 LSM6 LSR LSS LTA4H LTBP3 LTF LUC7L LUC7L2 LUC7L3 LUZP1 LYAR LYN LYPLAL1 LYZ MACF1 MACROH2A1 MACROH2A2 MAD1L1 MAD2L1 MAGED2 MAGI3 MAGOH MAGT1 MAL2 MALT1 MAN2B1 MANBA MAP2K2 MAP2K3 MAP2K4 MAP3K7 MAP4 MAP6 MAPK1 MAPK14 MAPK9 MARCHF5 MARS1 MAST2 MAT2A MAT2B MATR3 MBD6 MBNL3 MCAT MCM2 MCM3 MCM4 MCM5 MCM6 MCM7 MCOLN2 MCTS1 MCU MDC1 MDH1 MDH2 MED1 MED20 MED23 MED24 MED30 MED4 MEMO1 MET METAP2 METTL15 METTL16 METTL26 MFGE8 MGME1 MGST1 MGST2 MGST3 MIB1 MICAL3 MICALL2 MID1 MIF MISP MKI67 MLEC MLF2 MOB1A MOGS MORC3 MOV10 MPDU1 MPDZ MPG MPO MPRIP MPST MRE11 MRM3 MROH1 MROH2A MRPL11 MRPL12 MRPL14 MRPL15 MRPL3 MRPL37 MRPL38 MRPL39 MRPL4 MRPL40 MRPL43 MRPL53 MRPS14 MRPS16 MRPS18B MRPS22 MRPS23 MRPS25 MRPS27 MRPS28 MRPS34 MRPS7 MRPS9 MRTO4 MSH2 MSH3 MSI2 MSN MT-ATP6 MT-CO2 MT-ND5 MTA1 MTA3 MTAP MTARC1 MTARC2 MTCH2 MTDH MTHFD1 MTHFD1L MTHFD2 MTIF2 MTREX MTX1 MTX2 MTX3 MUC5B MVP MYADM MYBBP1A MYC MYG1 MYH10 MYH11 MYH14 MYH9 MYL12B MYL6 MYL6B MYL9 MYLK MYO18A MYO19 MYO1A MYO1B MYO1C MYO1D MYO1E MYO1F MYO1G MYO5C MYO6 MYOF MYT1L NAA15 NAA16 NAA25 NACA NACA2 NAE1 NAMPT NAP1L1 NAPRT NARS1 NAT10 NBAS NBEA NBN NCAPD2 NCAPG NCAPH NCBP1 NCBP2AS2 NCKAP1 NCKAP5L NCLN NCOA5 NCSTN NDC1 NDUFA13 NDUFA2 NDUFA6 NDUFA7 NDUFA9 NDUFB4 NDUFB6 NDUFC2 NDUFS1 NDUFS2 NDUFS3 NDUFS7 NDUFV1 NDUFV2 NEK9 NELFA NELFCD NES NF1 NFATC1 NFATC2IP NFIB NFKB2 NFYC NHLRC2 NHSL2 NIBAN2 NIN NIPSNAP1 NIT1 NKRF NLGN2 NLRP2 NMD3 NME1 NME2 NME3 NMNAT1 NMT1 NNT NOA1 NOB1 NOC2L NOC4L NOL10 NOL11 NOL6 NOLC1 NOMO1 NOMO2 NONO NOP10 NOP2 NOP56 NOP58 NOP9 NOSIP NPEPPS NPHP4 NPLOC4 NPM1 NPRL3 NRAS NSDHL NSF NSFL1C NSMCE4A NSRP1 NSUN2 NSUN5 NT5C3B NT5E NTMT1 NTPCR NUBPL NUCLEOLIN NUDC NUDT1 NUDT21 NUDT4 NUDT5 NUFIP2 NUMA1 NUP107 NUP133 NUP155 NUP160 NUP188 NUP205 NUP210 NUP43 NUP93 NUP98 NXF1 NXN OAS3 OAT OBSL1 OCIAD1 OCIAD2 OCRL ODF2 OGDH OGFR OLA1 OPA1 ORC5 OSBPL5 OSBPL8 OSBPL9 OSGEP OSTC OTUB1 OXA1L OXSR1 P2RX4 P4HB PA2G4 PABPC1 PABPC1L2A PABPC3 PABPC4 PABPC4L PABPN1 PAICS PAIP1 PALLD PALS2 PAM16 PANK3 PAPSS1 PARG PARK7 PARP1 PARP14 PARP4 PATL1 PAWR PC PCBP1 PCBP2 PCBP3 PCCB PCK2 PCMT1 PCNA PCYOX1 PDCD10 PDCD11 PDCD4 PDCD6IP PDE12 PDHA1 PDHB PDIA3 PDIA4 PDIA6 PDLIM1 PDLIM5 PDLIM7 PDP1 PDS5A PDSS2 PDXDC1 PEBP1 PELO PEPD PES1 PEX1 PEX6 PFAS PFKL PFKM PFKP PFN1 PGAM1 PGAM5 PGD PGK1 PGLS PGM3 PGP PGRMC1 PGRMC2 PHB1 PHB2 PHF3 PHF6 PHGDH PHLDA2 PIBF1 PICALM PIGK PIGS PIK3C3 PIK3R4 PIP4K2C PISD PITPNA PITPNB PKLR PKM PKMYT1 PKN1 PKN3 PKP1 PKP3 PLA2G4A PLCL2 PLD3 PLEC PLEKHG3 PLIN3 PLOD1 PLOD3 PLPP2 PLS1 PLS3 PMPCA PNN PNO1 PNP PNPT1 POF1B POLA1 POLA2 POLD1 POLD2 POLDIP2 POLDIP3 POLE POLH POLR1A POLR1C POLR2A POLR2B POLR2H POMT2 POR POTEE POTEF POTEI PPA1 PPA2 PPAT PPFIBP1 PPIA PPIAL4E PPIB PPID PPIE PPM1G PPME1 PPOX PPP1CA PPP1CB PPP1R10 PPP1R12A PPP1R12C PPP1R7 PPP1R9A PPP1R9B PPP2CA PPP2R1A PPP2R2A PPP2R5D PPP2R5E PPP3CA PPP4R2 PPP6C PPP6R1 PPP6R3 PRDX1 PRDX2 PRDX3 PRDX5 PRDX6 PREP PRIM1 PRIM2 PRKAA1 PRKACA PRKACB PRKAR1A PRKAR2A PRKD3 PRKDC PRKRA PRMT1 PRMT5 PRORP PRPF19 PRPF38B PRPF4 PRPF40A PRPF6 PRPF8 PRPS1 PRPS1L1 PRPS2 PRPSAP1 PRPSAP2 PRTN3 PSAT1 PSIP1 PSMA1 PSMA2 PSMA3 PSMA4 PSMA5 PSMA6 PSMA7 PSMA8 PSMB1 PSMB2 PSMB3 PSMB4 PSMB5 PSMB6 PSMC1 PSMC2 PSMC3 PSMC4 PSMC5 PSMC6 PSMD1 PSMD11 PSMD12 PSMD13 PSMD14 PSMD2 PSMD3 PSMD4 PSMD5 PSMD6 PSMD7 PSMD9 PSME1 PSME3 PSPC1 PSPH PTBP1 PTBP3 PTDSS1 PTGES PTGES2 PTGES3 PTGFRN PTGR3 PTK2 PTK7 PTPN1 PTPRC PTRH2 PUF60 PUM1 PURA PUS1 PUS7 PWP2 PXMP2 PYCR1 PYCR2 PYCR3 PYGB PYGL QARS1 QDPR QPCTL QRICH2 RAB10 RAB11B RAB11FIP1 RAB12 RAB14 RAB15 RAB18 RAB1B RAB21 RAB25 RAB29 RAB2A RAB2B RAB33B RAB35 RAB3A RAB3B RAB3D RAB3GAP2 RAB5A RAB5B RAB6A RAB6B RAB7A RAB8A RABGAP1L RABL3 RAC1 RAC2 RACGAP1 RACK1 RAD50 RAD54B RAE1 RAI14 RALA RALB RALGAPA2 RALY RALYL RAN RANBP1 RANBP2 RANGAP1 RAP1A RAP1B RAP1GDS1 RAP2C RARS1 RASAL2 RAVER1 RB1 RBBP7 RBM12B RBM14 RBM23 RBM26 RBM28 RBM33 RBM34 RBM39 RBM4B RBM8A RBMX RBMX2 RBMXL1 RCC1 RCC2 RCE1 RCL1 RDH11 RDX RECK RECQL RELA RER1 RETSAT REV3L RFC1 RFC2 RFC3 RFC4 RFC5 RHBDD2 RHOA RHOC RHOG RHOT1 RHOT2 RIBC2 RIF1 RIOK2 RLIG1 RNASEH2C RNF20 RNF214 RNF40 RNGTT RNH1 RNPEP RNPS1 RO60 ROCK2 RPA1 RPA2 RPF2 RPL10 RPL10A RPL10L RPL11 RPL12 RPL13 RPL13A RPL14 RPL17 RPL18 RPL18A RPL19 RPL21 RPL22 RPL23 RPL23A RPL24 RPL26 RPL26L1 RPL27 RPL27A RPL28 RPL29 RPL3 RPL30 RPL31 RPL34 RPL35 RPL35A RPL36 RPL37A RPL38 RPL4 RPL5 RPL6 RPL7 RPL7A RPL7L1 RPL8 RPL9 RPLP0 RPLP1 RPLP2 RPN1 RPN2 RPP30 RPP38 RPRD1B RPRD2 RPS10 RPS11 RPS12 RPS13 RPS14 RPS15 RPS15A RPS16 RPS17 RPS18 RPS19 RPS2 RPS20 RPS23 RPS25 RPS26 RPS27 RPS27A RPS27L RPS29 RPS3 RPS3A RPS4X RPS4Y1 RPS4Y2 RPS5 RPS6 RPS6KA1 RPS6KA3 RPS7 RPS8 RPS9 RPSA RRAGA RRAGB RRAGC RRAS RRBP1 RRM1 RRM2 RRP15 RRP1B RRP9 RRS1 RSL1D1 RSPRY1 RTCA RTCB RTN4 RTRAF RUFY1 RUVBL1 RUVBL2 S100A14 S100A16 S100A4 S100A7A S100A8 S100A9 SACK1H SACM1L SAE1 SAFB SAFB2 SAMHD1 SAMM50 SAR1A SARS1 SARS2 SART3 SAXO6 SBDS SCAF4 SCAMP1 SCAMP3 SCARB1 SCARB2 SCD SCFD1 SCYL2 SDAD1 SDCBP SDHA SDHB SDHD SDR39U1 SDSL SEC11A SEC13 SEC16A SEC22A SEC22B SEC23A SEC23B SEC23IP SEC24B SEC24C SEC61A1 SEC61B SEC61G SEC63 SEH1L SEPTIN10 SEPTIN2 SEPTIN6 SEPTIN7 SEPTIN9 SERBP1 SERPINA1 SERPINA3 SERPINB1 SERPINB5 SERPINB6 SERPINB8 SERPINB9 SERPINC1 SERPINH1 SET SETD2 SF1 SF3A1 SF3A3 SF3B1 SF3B2 SF3B3 SF3B6 SFN SFPQ SFT2D3 SFXN1 SFXN3 SGF29 SGPL1 SGTA SH3BGRL2 SH3GL2 SH3RF3 SHMT1 SHMT2 SHTN1 SIMC1 SLA2 SLC12A2 SLC16A1 SLC16A3 SLC19A1 SLC1A5 SLC25A1 SLC25A10 SLC25A11 SLC25A12 SLC25A13 SLC25A17 SLC25A18 SLC25A22 SLC25A24 SLC25A3 SLC25A36 SLC25A4 SLC25A40 SLC25A5 SLC25A6 SLC27A4 SLC29A1 SLC30A1 SLC35B2 SLC38A1 SLC38A2 SLC38A5 SLC39A14 SLC3A2 SLC67A1 SLC6A6 SLC75A1 SLC7A11 SLC7A5 SLIRP SMAD3 SMARCA4 SMARCA5 SMARCB1 SMARCC1 SMARCC2 SMARCD2 SMARCE1 SMC1A SMC2 SMC3 SMCO2 SMNDC1 SMTN SMU1 SNAP23 SNAP25 SND1 SNRNP200 SNRNP40 SNRNP70 SNRPA SNRPA1 SNRPB SNRPB2 SNRPD2 SNRPD3 SNRPE SNTB2 SNU13 SNW1 SNX1 SNX2 SNX4 SNX6 SOCS6 SOD1 SOD2 SON SPAG1 SPAG5 SPATA16 SPATA7 SPATS2L SPCS2 SPECC1 SPECC1L SPG11 SPR SPRED2 SPTBN1 SPTBN2 SPTLC1 SPTLC2 SQOR SQSTM1 SRC SRGAP1 SRI SRM SRP54 SRP68 SRP72 SRP9 SRPRA SRPRB SRRM2 SRRT SRSF1 SRSF11 SRSF2 SRSF3 SRSF4 SRSF6 SRSF7 SRSF9 SSBP1 SSH1 SSR1 SSR3 SSR4 SSRP1 ST13 STAB1 STAT1 STAT3 STAU1 STAU2 STING1 STIP1 STK39 STK4 STOM STOML2 STRADA STRAP STRBP STRN STT3A STX3 STX5 STX7 SUCLA2 SUCLG1 SULT1A2 SUN2 SUPT16H SURF4 SYMPK SYNCRIP SYNE1 SYNGR2 SYNM SYPL1 SYT1 SYTL2 TAF15 TAF1L TAF2 TAGLN2 TALDO1 TARDBP TARS1 TASOR TBC1D15 TBCC TBCD TBCE TBK1 TBL2 TBL3 TBP TCEA1 TCF25 TCOF1 TCP1 TECR TERF2 TF TFAM TFB1M TFB2M TFCP2 TFG TFIP11 TFRC TGM2 TGM3 THEM6 THRAP3 THUMPD1 THUMPD3 TIA1 TIMM22 TIMM44 TIPRL TK1 TKFC TKT TLN1 TLR7 TM2D1 TM9SF2 TM9SF3 TM9SF4 TMA16 TMED10 TMED4 TMED9 TMEM109 TMEM11 TMEM123 TMEM126A TMEM165 TMEM214 TMEM245 TMEM259 TMEM33 TMEM41A TMEM43 TMEM63C TMOD1 TMOD2 TMOD3 TMPO TMX2 TNPO1 TNPO3 TNRC6A TNRC6B TNRC6C TOLLIP TOMM20 TOMM22 TOMM34 TOMM40 TOP1 TOP2A TOP2B TOR1AIP1 TPD52 TPD52L2 TPI1 TPM1 TPM2 TPM3 TPM4 TPP1 TPR TPRN TRA2A TRA2B TRAM1 TRAP1 TRAPPC3 TRAPPC9 TRIM21 TRIM25 TRIM28 TRIM32 TRIM46 TRIM47 TRIM72 TRIO TRIOBP TRIP13 TRIP6 TRMT1 TRMT10C TRMT2A TRMT5 TSG101 TSLIG3A TSLIG3B TSPAN6 TSPO TSR1 TSR3 TST TTC21B TTC27 TTC39A TTLL12 TUBA1A TUBA1C TUBA3C TUBA3E TUBA4A TUBA4B TUBA8 TUBB TUBB1 TUBB2A TUBB2B TUBB3 TUBB4A TUBB4B TUBB6 TUBB8 TUBG1 TUBGCP2 TUFM TWF1 TWF2 TXN TXNDC5 TYMS U2AF2 UAP1L1 UBA1 UBA2 UBA6 UBAP2L UBC UBE2G2 UBE2H UBE2M UBE2N UBE2NL UBE2V2 UBE4A UBR4 UBR5 UCHL1 UFL1 UFM1 UGDH UGGT1 UGP2 UMPS UNC45A UNC93B1 UPF1 UPF2 UPF3B UQCC1 UQCR10 UQCRC2 UQCRFS1 UQCRQ USO1 USP10 USP11 USP13 USP14 USP15 USP19 USP39 USP5 USP7 UTP15 UTP18 UTP25 UTP4 VAMP3 VAPA VAPB VARS1 VAT1 VCL VCP VCPIP1 VDAC1 VDAC2 VDAC3 VIM VKORC1L1 VMA21 VMP1 VPS16 VPS26A VPS33B VPS35 VPS35L VPS36 VPS4A VPS52 VRK1 VRK2 VRK3 VTA1 VTN WARS1 WASHC2A WASHC4 WDFY3 WDR1 WDR11 WDR18 WDR19 WDR26 WDR3 WDR36 WDR43 WDR46 WDR6 WDR77 WDR82 WLS WRN WRNIP1 WWC1 WWP2 XPNPEP1 XPO1 XPO5 XPO6 XPOT XRCC1 XRCC5 XRCC6 XRN2 YARS1 YARS2 YBX1 YBX2 YES1 YIF1B YME1L1 YTHDC1 YTHDF2 YWHAB YWHAE YWHAH YWHAQ YWHAZ YY1 ZBTB21 ZC3H15 ZC3HAV1 ZCCHC10 ZCCHC3 ZCCHC8 ZEB1 ZFHX3 ZFR ZGRF1 ZMYM3 ZNF106 ZNF17 ZNF281 ZNF300 ZNF326 ZNF384 ZNF644 ZNF92 ZNG1A ZNG1F ZNHIT2 ZPR1 ZYX
